Paper: PMC11394644
Gene lists read by software from the paper's tables and supplementary files (Rummagene). Names were converted to human gene symbols, whatever the organism studied; row order is not kept.

Column: cancers-16-03085.nxml-Table_1-Enzyme
Genes (11): NAMPT, CD38, SIRT1, BST1, PARP1, NMNAT2, IDO1, NNMT, PARP16, NAPRT, TIPARP
